Paper: PMC12378959
Gene lists read by software from the paper's tables and supplementary files (Rummagene). Names were converted to human gene symbols, whatever the organism studied; row order is not kept.

Column: BJH-207-636-s001.docx-1-Gene
Genes (181): ABCD1, ACD, ADA, AICDA, ANKRD26, ATM, ATRX, BLM, BRAF, BRCA1, BRCA2, BRIP1, CA2, CASP10, CBL, CD27, CD40, CD40LG, CD70, CDAN1, CEBPA, CLCN7, CLPB, CSF3R, CTC1, CTLA4, CXCR4, CYBA, CYBB, CYCS, DCLRE1C, DDX41, DKC1, DNAJC21, ELANE, ERCC4, ERCC6L2, ETV6, EZH2, FANCA, FANCB, FANCC, FANCD2, FANCE, FANCF, FANCG, FANCI, FANCL, FANCM, FAS, FASLG, FLNA, G6PC3, GATA1, GATA2, GFI1, HAX1, HOXA11, HRAS, IKZF1, IKZF5, IL2RG, IL7R, ITK, JAGN1, JAK2, JAK3, KIF23, KIT, KLF1, KRAS, LIG4, LRP5, LYST, LZTR1, MAD2L2, MAP2K1, MAP2K2, MBD4, MECOM, MLH1, MPL, MPO, MSH2, MSH6, MTHFD1, MYD88, MYH9, NAF1, NBEAL2, NBN, NCF1, NCF2, NCF4, NF1, NHEJ1, NHP2, NOP10, NRAS, OSTM1, PALB2, PARN, PAX5, PLEKHM1, PMS2, POT1, PRF1, PRKCD, PTPN11, PTPRC, PTPRJ, RAB27A, RAD51, RAD51C, RAF1, RAG1, RAG2, RASA2, RBM8A, RIT1, RNF168, RPL11, RPL15, RPL18, RPL26, RPL27, RPL31, RPL35, RPL35A, RPL36, RPL5, RPL9, RPS10, RPS15, RPS15A, RPS17, RPS19, RPS24, RPS26, RPS27, RPS27A, RPS28, RPS29, RPS7, RRAS, RTEL1, RUNX1, SAMD9, SAMD9L, SBDS, SBF2, SEC23B, SH2D1A, SHOC2, SLX4, SNX10, SOS1, SOS2, SRP54, SRP72, STAT3, TCIRG1, TERT, TET2, THPO, TINF2, TNFRSF11A, TNFSF11, TP53, TSR2, TUBB1, UBE2T, UNG, USB1, VPS13B, VPS45, WAS, WIPF1, WRAP53, XIAP, XRCC2

Column: BJH-207-636-s001.docx-2-Gene
Genes (114): AIP, ALK, APC, AR, ATM, ATR, AXIN2, BAP1, BARD1, BLM, BMPR1A, BRAF, BRCA1, BRCA2, BRIP1, BUB1B, CBL, CDC73, CDH1, CDK4, CDKN1B, CDKN1C, CDKN2A, CEP57, CHEK2, CYLD, DDB2, DICER1, DIS3L2, EGFR, EPCAM, ERCC2, ERCC3, ERCC4, ERCC5, EXT1, EXT2, FAM111B, FANCM, FH, FLCN, GALNT12, GPC3, GREM1, HNF1A, HOXB13, HRAS, KIT, KRAS, LZTR1, MAP2K1, MAP2K2, MAX, MEN1, MET, MITF, MLH1, MLH3, MSH2, MSH3, MSH6, MUTYH, NBN, NF1, NF2, NRAS, NTHL1, PALB2, PDGFRA, PHOX2B, PMS2, POLD1, POLE, POLH, POT1, PRKAR1A, PTCH1, PTEN, PTPN11, RAD51C, RAD51D, RAF1, RASA2, RB1, RECQL4, REST, RET, RHBDF2, RIT1, RPS20, RRAS, SDHA, SDHAF2, SDHB, SDHC, SDHD, SHOC2, SMAD4, SMARCA4, SMARCB1, SOS1, SOS2, STK11, SUFU, TERT, TMEM127, TP53, TSC1, TSC2, VHL, WRN, WT1, XPA, XPC

Column: BJH-207-636-s001.docx-6-Gene
Genes (8): ANKRD26, ERCC6L2, GATA2, POT1, RUNX1, SAMD9, TERT, TP53

Column: BJH-207-636-s001.docx-7-Donor
Genes (5): ACKR2, CENPX, DIO2, MAB21L3, UBA7
